Source: Rummagene, which extracts columns of genes from supplementary tables. Genes are given as human symbols even where the study used another organism, and not in the table's order.

Genes (26): ABCD1, AHR, AKR1B10, CCDC8, CD302, DAPP1, DNALI1, ELF5, FBXO17, G0S2, HCAR1, HNF1A, IFITM2, KCNS1, MAEL, MCHR1, PHYHD1, RGN, SELENBP1, SLC5A10, SPIN3, ZFP36L2, ZKSCAN7, ZNF608, ZNF69, ZNF790
Column: 12935_2019_Article_770.nxml--Gene
Caption: First, we used LIMMA software package for DMGs filtration (p < 0.05, |logFC ≥ **1**)  DNA methylation-driven genes in ESCCZNF608ZNF69RGNKCNS1HNF1ADNALI1PHYHD1ZNF790MCHR1G0S2SLC5A10AKR1B10ABCD1HCAR1CCDC8CD302MAELDAPP1ZKSCAN7FBXO17SELENBP1SPIN3ZFP36L2IFITM2AHRELF5

Paper: PMC6404309
